Gene lists read by software from the paper's tables and supplementary files (Rummagene). Names were converted to human gene symbols, whatever the organism studied; row order is not kept.

Genes (20): BDNF CD34 GAPDH GATA2 GATA6 GNG11 IL17A IVL KLF4 PAX6 S100A7 SOX17 SPRR1A SPRR1B SPRR2A SPRR2D SPRR2G SPRR3 WNT2 WNT3A
Column: Table1.DOCX-4-Gene
Caption: Click here for additional data file

Paper: PMC9194831
